Gene lists read by software from the paper's tables and supplementary files (Rummagene). Names were converted to human gene symbols, whatever the organism studied; row order is not kept.

Genes (9): CYP1A2 CYP2A6 CYP2E1 CYP3A4 CYP3A7 KRT19 LGR5 PROM1 SOX9
Column: DataSheet1.pdf-0-Albumin

Paper: PMC11349704
